Paper: PMC12293645
Gene lists read by software from the paper's tables and supplementary files (Rummagene). Names were converted to human gene symbols, whatever the organism studied; row order is not kept.

Column: diagnostics-15-01770.nxml-Table_2-Gene
Genes (5): DSP, FLG, PI3, CDH1, KRT10

Column: diagnostics-15-01770.nxml-Table_3-Gene
Genes (11): PI3, S100A7, KRT5, KRT6B, FLG, KRT10, SPRR1B, KRT16, DSP, CDH1, KRT6A
